Paper: PMC7053507
Gene lists read by software from the paper's tables and supplementary files (Rummagene). Names were converted to human gene symbols, whatever the organism studied; row order is not kept.

Column: Data_Sheet_1.docx-0-Gene_name
Caption: −80° until processing for in solution digestion and mass spectrometry as described in the **Supplementary Methods**  Click here for additional data file
Genes (268): PRSS8 PGLS HSP90B1 BCAM PLXNB2 EFNB2 CSPG4 MYH9 ISG15 ECM1 PDIA4 C3 RAD23B CCN1 PPIA MAT2B PSMB10 LAMC2 LYPD3 TXN UBA1 GOT2 GDI1 AIFM1 TMEM132A LGALS3BP APEX1 FN1 KLK6 GDI2 ALDOA CSNK2A1 ERAP1 INHBA HNRNPA1 PSMB5 TKT FLNB PSMA1 PPIB FKBP4 FLNC PSMB4 ACTG1 XRCC6 HSPA9 RACK1 LDLR AXL DKK3 HSPA4 DPP3 WFDC2 GLOD4 GSN NPEPPS PRMT1 TALDO1 GLO1 CD40 HNRNPK SPARC NME1-NME2 ANXA2 CAPN1 AHCY CALM1 FST PSMA5 GAPDH DDT ENO1 PPIF SERPINE1 MACROH2A1 UBE2L3 COL4A2 TINAGL1 TIMP1 FBLN2 DSG2 RAN PEBP1 PLAUR TGFBI ISYNA1 FKBP1A SEMA7A SYNCRIP PFN1 LAMB1 CS CNBP HLA-B H2AC14 PLTP HSPA5 PAM CCN2 PGM2 CSRP1 EFEMP1 ATP1A1 PSMA7 GOT1 AGRN QPCT CD44 PGAM1 HSPH1 HSPA1B ADGRG6 PTGES3 PTBP1 HEXA PSMA2 TXNDC5 DDAH1 CLDN6 PDIA3 BCAT2 HNRNPC PSMA4 PLAU ILF3 MDH2 PSMB2 FSCN1 FDPS ANXA8L1 CANT1 LAP3 FLNA WARS1 MAPRE1 VASN GSS MYL6 PARP1 SSRP1 PVR NAP1L1 GGH FH SUPT16H PLOD3 L1CAM PRDX1 CLSTN1 CD109 CANX FAM3C YWHAG HSPA8 ALDOC SUB1 PGK1 TFPI2 CFB RNPEP H3-7 SOD2 COPB2 GSTO1 PTK7 ARHGDIA TUBA1B ANXA4 CLIC4 CD59 NSFL1C IGFL1 SEMA3A PPP1CA CALR SERPINA1 QSOX1 MDH1 EGFR FSTL3 SOD1 VCP IGFBP7 PAFAH1B1 YWHAE PARK7 GPC1 LGALS3 B2M CLIC1 ICAM1 EEF2 RBBP4 YWHAZ THBS1 TAGLN2 IGF2R MAT2A UCHL1 DDAH2 EEF1G SPTAN1 FUCA2 CFL1 FBLN1 NAXE COL6A1 ATRN RPLP2 PRKCSH MELTF LDHA CST6 GSTP1 NT5E STC2 H2BC21 P4HB LCN2 LTBP2 PDIA6 LOXL2 SFRP1 WDR1 UGGT1 CTSZ YWHAB DUT S100A13 EPHA2 PXDN PTMA PSMB1 LMNA HNRNPH3 HNRNPA2B1 CRIM1 EZR ILF2 PRSS22 HLA-A H4C1 GPI CAP1 PSAT1 NPM1 SET YWHAH PRDX6 PRDX2 DSTN LTA4H CST3 PSMA6 COCH TNC LAMA3 TIMP2 HSP90AA1 SH3BGRL3 DCBLD2 GANAB CTSD LDHB AKR1B1 GGCT EIF6 VCL

Column: Data_Sheet_1.docx-2-Up-regulated_Network
Caption: −80° until processing for in solution digestion and mass spectrometry as described in the **Supplementary Methods**  Click here for additional data file
Genes (90): EGR1 TK1 ABL1 CAV1 PIK3R1 YWHAZ HLA-B SUMO2 NCOR1 PLCG1 CEBPB FOS LRP1 FMNL1 MMP2 HNF4A UCHL5 PRKAB1 MYCBP LRP2 TRAF4 SMURF2 CSNK2B TRAF2 ANXA8L1 NFKB2 FYN ATN1 SRC TNFRSF14 CBL FBXO6 SETDB1 H4C5 ELAVL1 APC JUN ATF7IP SDC2 GRB2 UBC MCM3 TERF1 CTNNB1 VHL MAP3K3 TFAP2A TJP1 MYC SHC1 ANXA1 HSPA4 TXN JUND ITGAM EEF1A1 CFTR DDX17 SUMO1 TAB2 ATF2 APOB LAMA5 TRAF6 CALM3 NDRG1 JUNB BCL2 COL1A1 TERF2IP GFI1B SERPINA1 RUNX1 MCC ANXA7 POU2F1 TNFRSF1B NFKB1 SKIL STAT1 XRCC5 RELA EFNA1 IKBKE BMPR2 COL2A1 SIRT1 ACD ITGB2 VTN

Column: Data_Sheet_1.docx-2-Down-regulated_Network
Caption: −80° until processing for in solution digestion and mass spectrometry as described in the **Supplementary Methods**  Click here for additional data file
Genes (100): NME2 EP300 NUDC ARF6 SRSF3 PINX1 CSE1L CSNK2B HNRNPA3 POMP COPS5 SUMO2 PRKAB1 UBB NUCLEOLIN TUFM PCNA UBD PCBP1 FN1 SRSF1 SRPK1 APP VHL CDC5L SFPQ UBE3A RPL31 TARDBP MTOR CALM3 CBL H2AX XRCC6 UBC REL NPM1 PSMB3 RIPK2 PAK2 CRK VIM VDAC1 RPS3A RAD23A MAP3K1 CASP8 PCLAF PABPC1 TNFRSF1A ACTA1 KIF5B MSN FTSJ1 ATXN1 NDRG1 MAGOH SNCA PSME3 TAB2 ANXA7 UBQLN1 EPB41 TANK HNF1A CDKN1B TFE3 PIK3R1 EIF1B DNMT1 GH1 ELAVL1 MAP3K5 YWHAQ MPG ABL1 TRAF6 IKBKG GRB2 PSMA3 KAT5 TRAF2 DHX9 DFFA MCC UBQLN4 IKBKE EGR1 GSK3B HNRNPR CTPS1 SGK1 GABARAPL2 HNF4A IQCB1 ARAF SP1 TK1 ECHS1 TNIK

Column: Data_Sheet_1.docx-3-Up-regulated_Network
Caption: −80° until processing for in solution digestion and mass spectrometry as described in the **Supplementary Methods**  Click here for additional data file
Genes (98): SERPINE1 H2BC5 LAMA4 CFI COL6A3 ADGRL2 LAMA2 SEPTIN6 ATP1B1 A2M LUM EEF1D ITGA6 VCAM1 KLF5 IER3 ANXA7 PLOD2 CCS LAMA5 TUBA4A ITGAD ANXA8 H2AC6 CAPN2 CAV1 ANXA6 XRCC5 EEF1B2 CAP2 SOD3 IGFBP6 AK2 ANXA8L1 CFB HSPG2 ITGA5 S100A10 POSTN FILIP1L FLNB TIMP3 MMP2 VIM LAMB3 CD248 ITGB4 HGF COPA SPARC VCAN NPM3 CALR H1-2 CNN3 FBN1 CFH GLI2 CSNK2B LAMC1 SERPINH1 KRAS TIMP1 H3C10 COL4A1 TAGLN ACTN1 ILF3 ANXA3 LGALS1 ANXA1 LOXL2 PLAT CD9 COL5A2 RHOC ANXA11 ELN MFAP2 S100A11 ITGB5 ITGA3 ANXA5 CAV2 H2BC12 ITGB1 DHFR ABCC9 THBS2 COL4A2 FBLN1 UGGT2 COL3A1 LAMB2 COL1A2 CLIC1 H2AC8 COL1A1

Column: Data_Sheet_1.docx-3-Down-regulated_Network
Caption: −80° until processing for in solution digestion and mass spectrometry as described in the **Supplementary Methods**  Click here for additional data file
Genes (99): RPL4 RPLP1 STIP1 RPS3 PRDX4 ANXA1 NME1 PSMD8 CAPN2 VIM NUCLEOLIN TMED2 RPS23 RPS16 DDOST PFKP PXN PGD PABPC1 SLC25A3 CD63 ATP5F1B RHOA HSPD1 PSMB6 EIF4A1 TCP1 PHB2 UBC PSMA3 MTHFD1 ARPC2 ATP5F1A MIF CSTB LGALS1 YBX1 VCAM1 COL4A1 CSNK2B PSMD1 YWHAQ ACTN4 HSPA1A RPS5 ACTB S100A11 RPN2 HYOU1 PSMD14 RPL19 ANXA5 RBMX CDK4 ATP5F1C CCT3 KARS1 PSMB3 CCT5 MANF PKM SRSF9 SNRPB SNRPD2 VDAC1 PLOD1 C1QBP PSMB7 PSMC1 TMSB10 PSMD2 CCT2 RPLP0 VDAC2 ACLY RPL6 SLC25A5 UQCRH XRCC5 RPN1 EEF1A1 EEF1B2 DAD1 MSN IARS1 PSMC3 FTL H2AZ1 CCT7 HSPE1 SNRPF NONO TPI1 ACTN1 HSP90AB1 ATP5MC3 CAPNS1 PSMB8 STRAP

Column: Data_Sheet_1.docx-4-Up-regulated_Network
Caption: −80° until processing for in solution digestion and mass spectrometry as described in the **Supplementary Methods**  Click here for additional data file
Genes (99): RNF2 ITGA4 PRKN MCM5 CACNA1A LGALS9 TERF1 COL1A1 EED ELAVL1 RPA2 NTRK1 PPP1CC NEDD8 SRC CUL1 UBC HNRNPA1 YWHAZ SOX2 CDC5L HDAC1 PTPRK SMAD3 SFN RPA1 XPO1 SIAE SHMT2 UCHL5 APP KRAS UBE2I HSPB1 CAND1 XRCC5 HUWE1 CCDC8 HSP90AB1 SMURF2 TJP1 TCTN3 EP300 TINF2 CUL3 SNW1 MCM2 EWSR1 CUL4A GRB2 HSPA8 VCAM1 PDIA3 ESR1 OBSL1 BRCA1 TUBG1 TP53 HSP90AA1 PRKCA HNRNPU HSPA4 SRPK2 EEF1A1 H2AX IQCB1 COPS5 PLG PTCH1 CUL2 CDK2 MYH9 CUL4B POU5F1 VCP ATF7IP COL4A2 RPA3 TRAF6 MOV10 CUL5 SKIL YWHAE BAG3 NANOG HDAC5 ATXN7 FBXO6 SIRT7 ACTB HECW2 TMEM17 TMEM25 PAN2 HSPA5 YWHAQ CUL7 NXF1 MYC

Column: Data_Sheet_1.docx-4-Down-regulated_Network
Caption: −80° until processing for in solution digestion and mass spectrometry as described in the **Supplementary Methods**  Click here for additional data file
Genes (99): SRPK2 HECW2 RPA3 UBE2I BMI1 EED SHMT2 EP300 MOV10 YWHAQ PTN RPA1 KRAS KCNMA1 MSN TAGLN2 MDM2 PAN2 CUL1 CDC5L TCTN3 EWSR1 CUL7 AURKA SOD1 PLXNC1 HSPB1 BAG3 APP SNW1 EEF1A1 FN1 CCDC8 UBL4A NANOG CAND1 CDK2 ATF2 TP53 ABCE1 HDAC1 POU5F1 CUL3 ACTB XPO1 SIRT7 OBSL1 ITGA4 CTNNB1 PRKN HSP90AB1 NEDD8 FLNA RPA2 CUL4B CUL5 VHL PTEN AKT1 UBC HNRNPU NTRK1 ESR1 RNF2 UBQLN4 H2AX ELAVL1 NXF1 HSPE1 VCAM1 TMEM17 HUWE1 MEOX2 FBXO6 FUS CSNK2A1 UNK CUL2 MCM2 EGFR PCNA GRB2 SUZ12 XIAP NPM1 POT1 SRC HDAC5 FBXW11 IQCB1 SMURF1 TERF1 BRCA1 PSMA3 MYC COPS5 SMAD4 ARRB2 UCHL5

Column: Data_Sheet_1.docx-5-Up-regulated_Network_1
Caption: −80° until processing for in solution digestion and mass spectrometry as described in the **Supplementary Methods**  Click here for additional data file
Genes (27): SMURF2 TRAF6 GRB2 UCHL5 UBC TERF1 LAMA5 CAV1 ATF7IP COL1A1 FBXO6 CSNK2B MYC COL4A2 ANXA8L1 KRAS VCAM1 ELAVL1 YWHAZ MMP2 SKIL ANXA7 HSPA4 ANXA1 XRCC5 TJP1 SRC

Column: Data_Sheet_1.docx-5-Down-regulated_Network_1
Caption: −80° until processing for in solution digestion and mass spectrometry as described in the **Supplementary Methods**  Click here for additional data file
Genes (27): UBC PSMA3 VIM PSMB3 UBQLN4 IQCB1 HSP90AB1 ELAVL1 PABPC1 VHL HSPE1 CSNK2B COPS5 APP GRB2 MSN VCAM1 VDAC1 ACTB NPM1 EP300 FN1 YWHAQ H2AX PCNA CDC5L NUCLEOLIN
